Paper: PMC7654574
Source: Rummagene, which extracts columns of genes from supplementary tables. Genes are given as human symbols even where the study used another organism, and not in the table's order.

Column: 12951_2020_719_MOESM1_ESM.docx-1-Symbol
Caption: identify molecular pathways involved in the cellular outcomes induced by AgNPs/CDDP (3.5 µg/mL + **1**)  Additional file 1: Figure S1. Volcano plots of the comparisons between control and exposure groups in HepG2 (A–C) and THLE2 (D–F) cells. Table S1. Glycolysis related proteins differentially deregulated after 24 h-exposure to AgNP, CDDP or AgNP/CDDP in HepG2 and THLE2 cells. Table S2. NER pathway related proteins differentially deregulated after 24 h-exposure to AgNP/CDDP in HepG2 and THLE2 cells. Table S3. Oxidative stress response pathway related proteins differentially deregulated after 24 h-exposure to AgNP/CDDP in HepG2 and THLE2 cells
Genes (24): CCNH, CETN2, COPS5, COPS8, CUL4A, DDB1, DDB2, GTF2H1, NEDD8, PCNA, POLA2, POLD2, POLE, POLE3, POLR2H, POLR2I, POLR2J, PRIM1, RAD23B, TOP2A, TOP2B, UBE2I, UBE2N, XPC

Column: 12951_2020_719_MOESM1_ESM.docx-2-Symbol
Genes (65): ABCC1, AKR1A1, AKR7A2, AKT1, CAT, CBR1, CCT7, CDC34, CLPP, DNAJB1, DNAJB11, DNAJB12, DNAJB2, DNAJB4, DNAJB6, DNAJC1, DNAJC10, DNAJC15, DNAJC19, DNAJC3, DNAJC7, EIF2AK3, EPHX1, ERP29, FTH1, FTL, GCLC, GCLM, GPX2, GSR, GSTA1, GSTK1, GSTM2, GSTM3, GSTO1, GSTP1, HACD3, HERPUD1, HMOX1, HSPB8, KEAP1, MAFF, MAFG, MAP2K1, MAP2K2, MAPK1, MAPK3, MGST1, MGST2, NQO1, NQO2, PPIB, PRDX1, PRKCA, PRKCD, RALA, RALB, RAP2B, RRAS2, SCARB1, SOD2, STIP1, TXN, TXNRD1, USP14
